Source: Rummagene, which extracts columns of genes from supplementary tables. Genes are given as human symbols even where the study used another organism, and not in the table's order.

Genes (8): CD14, CD19, CD2, CD28, CD4, CD8A, NCAM1, PTPRC
Column: CTI2-14-e70025.nxml-Table_8-Cell_marker

Paper: PMC12129705
